Gene lists read by software from the paper's tables and supplementary files (Rummagene). Names were converted to human gene symbols, whatever the organism studied; row order is not kept.

Genes (9): ARID1B, GUCY1A2, SAMD3, DNAH5, NUAK1, MMP7, GRIK1, NRCAM, DLD
Column: gbb0009-0234.nxml--Nearest_gene
Caption: SNPs tested. These intronic SNPs are located within MMP7, GRIK1 and DNAH5, respectively (see **Table 3**)  Additional analyses of individual genotyping data for 10 top-performing SNPs selected for mathematics ‘SNP set'MMP7GRIK1DNAH5SAMD3ARID1BFLJ20160GUCY1A2NRCAMDLDNUAK1

Paper: PMC2855870
